Paper: PMC6614704
Source: Rummagene, which extracts columns of genes from supplementary tables. Genes are given as human symbols even where the study used another organism, and not in the table's order.

Column: Table_1.docx-1-Genes; Table_1.docx-1-Forward_5_3
Caption: Tilianin was purchased from Cheng Du Angsaisi Bio-Technology Co., Ltd. (HPLC >98%, **Supplementary Figure 1**)  Click here for additional data file
Genes (8): ABCA1, ABCG1, CCL2, CD36, CXCL16, IL10, IL6, SCARB1
